Paper: PMC12582072
Gene lists read by software from the paper's tables and supplementary files (Rummagene). Names were converted to human gene symbols, whatever the organism studied; row order is not kept.

Column: bt-06-03-24-00064.nxml-Table_1-Gene
Genes (9): CDKN1A CCND1 NFKB1 BCL2 BAX BRCA1 MAP1LC3A SOD1 NOX4
